Gene lists read by software from the paper's tables and supplementary files (Rummagene). Names were converted to human gene symbols, whatever the organism studied; row order is not kept.

Genes (5): KRT18, GAPDH, ALB, CYP7A1, CYP3A4
Column: etm-20-01-0251.nxml--Gene
Caption: The gene-specific primers were commercially synthesized (Sangon Biotech), and sequence information is shown in **Table I**  Primers used for reverse transcription-quantitative polymerase chain reactionGAPDHCK-18HNF-4αALBCYP3A4CYP7A1

Paper: PMC7273898
